Paper: PMC11224905
Gene lists read by software from the paper's tables and supplementary files (Rummagene). Names were converted to human gene symbols, whatever the organism studied; row order is not kept.

Column: JCTH-12-562-s005.docx-0-Supplementary_Table_1_Information_on_12_single-nucleotide_polymorphisms_SNPs_used_to_build_polygenic_risk_score_3
Genes (9): APOE CENPW HMBS HSD17B13 MTARC1 PNPLA3 SERPINA1 TM6SF2 TOR1B
